Gene lists read by software from the paper's tables and supplementary files (Rummagene). Names were converted to human gene symbols, whatever the organism studied; row order is not kept.

Genes (173): MINPP1 NET1 RPL37 NDUFB1 RPL26L1 TMSB10 MTHFS RPN1 RPS29 RPS15 C1QBP TSNAX COL1A1 RCN1 ORMDL2 ALDH1A3 LGALS3BP ARF4 SARAF MCUB EIF6 NDUFS5 RIOK3 SRSF5 RANBP1 CRISPLD1 TGIF2 RSU1 RBMS1 TMA7 IDH2 CSNK1A1 SLU7 TIGD7 RPL35 SMAD5 ANAPC5 LRCH4 ARFGEF1 SLC38A2 RPS25 RPS13 KCTD20 PABIR3 ERBIN NMRK1 PLAT PPP2R2D VAPA KIF3A RPL38 OXSR1 ATP5MG ARL3 FIG4 CNIH1 SPECC1 PLEKHS1 MED17 NUP50 RWDD1 PTGFRN NSMCE3 PITHD1 MTM1 TMEM98 BOLA3 RAB21 LIMCH1 UBXN8 DNAL4 SERF2 TIMP2 CACTIN SNX17 ATP6V0D1 LMAN1 LGALS8 PTMA RPL27A DMXL2 UQCR11 TAX1BP3 PPARG ATP1B1 PDCD5 GTF2B ATOX1 COX6B1 DCAF10 IER5 RPS15A PBRM1 SLC16A1 SAT1 NCKIPSD ATP2B1 NUCB2 ABHD14A RPL36 CLTC C12orf76 RPL39 IDH3G PDIA6 TNFAIP3 CIMAP3 PARVB ABT1 MAGEH1 ALG11 AK4 ARL6IP4 AUP1 B3GALNT2 SRXN1 RPS7 PRORP NAB1 STEAP1 SERINC1 BEX3 COX6A1 USP38 RNPS1 PROCR SLC7A11 LAP3 HPRT1 HSD17B11 ATP6V1F ZNF24 CCNL1 TRIT1 POLR2K RPLP1 TM9SF2 NDUFA11 FNBP1 ZMYND11 ZNF680 STIMATE NDC80 ABI1 SLC20A2 IL18 SNRPE TUBG2 RBP4 EMILIN2 LAYN SLIRP HINT1 CALU SF3B4 SNRPD3 CNBP ADM ZNRD2 IL1R1 RBM43 ESYT1 COPS6 SEZ6L2 GSDMB ZBTB43 PAPLN UQCC2 PKIA PRNP MGP GPN2 ANKRD12
Column: 41467_2019_11808_MOESM6_ESM.xlsx-DEGs_shared_by_5_patients-Unnamed_0
Caption: Enrichment of the DEGs shared by at least by **4**  Supplementary Data 4

Genes (174): HINT1 DMXL2 PPARG GSDMB CIMAP3 CSNK1A1 ATP1B1 SLC7A11 DNAL4 SNX17 ABT1 RPL37 RAB21 PBRM1 TMSB10 ARL6IP4 TAX1BP3 BOLA3 ABI1 SEZ6L2 C12orf76 ARL3 CCNL1 RPL26L1 ZNF24 NDC80 HSD17B11 RPS13 SRXN1 RPS29 ADM GPN2 ZNF680 POLR2K PABIR3 LAP3 DCAF10 MGP FIG4 SERF2 ATP6V0D1 TM9SF2 TIGD7 NDUFS5 RCN1 PTGFRN RBP4 TRIT1 COX6B1 RPLP1 STIMATE SPECC1 IL18 PROCR KCTD20 MED17 LIMCH1 RPL27A SLIRP UQCC2 GTF2B COL1A1 TGIF2 NMRK1 PDCD5 SLU7 MINPP1 NDUFA11 MCUB EIF6 PPP2R2D RPN1 RBMS1 CNBP STEAP1 NAB1 ZNRD2 CLTC ORMDL2 LMAN1 COPS6 MTM1 SARAF B3GALNT2 FNBP1 ESYT1 CRISPLD1 SRSF5 RNPS1 ATP2B1 SLC16A1 SLC38A2 KIF3A NUP50 ANKRD12 RANBP1 RPL36 RPL38 LAYN USP38 ARF4 HPRT1 IL1R1 NSMCE3 ZBTB43 RPL39 SMAD5 SNRPE TSNAX PDIA6 IDH3G RPS25 PLEKHS1 NCKIPSD AUP1 PRNP ZMYND11 RPS15 PITHD1 CNIH1 NDUFB1 ERBIN RPL35 EMILIN2 TMA7 C1QBP GGNBP2 VAPA UBXN8 RIOK3 NET1 ATOX1 TNFAIP3 PRORP CACTIN ATP5MG ALG11 PAPLN UQCR11 AK4 ARFGEF1 SF3B4 OXSR1 BEX3 RPS7 PLAT RPS15A ATP6V1F LGALS3BP SNRPD3 RBM43 ANAPC5 PTMA TUBG2 RSU1 SERINC1 CALU PARVB TMEM98 TIMP2 SLC20A2 IDH2 PKIA IER5 NUCB2 ALDH1A3 COX6A1 MAGEH1 ABHD14A LGALS8 SAT1 MTHFS RWDD1 LRCH4
Column: 41467_2019_11808_MOESM6_ESM.xlsx-DEGs_shared_by_5_patients-Unnamed_5
Caption: Enrichment of the DEGs shared by at least by **4**  Supplementary Data 4

Genes (225): TYMS SERPINB6 EXOC6 PSMD9 GARRE1 MPZL3 MGST1 BTBD2 ARHGAP26 ADAM28 MARK2 FAM156B PCNX4 CAB39 ABCC4 STIM1 FTSJ3 CEP170 MRPL9 CNOT3 POLB IDI1 ANKRD44 SNX30 THRAP3 USP53 GLCCI1 BCAT1 GAN PMM2 GNB1 ICA1 NBPF1 EXOC4 TRIM2 RAB6C GRAMD4 NAF1 DHFR LPCAT2 ASAH2B AKAP13 DENND4A CAPN8 GALNT6 TMTC2 GUK1 FNIP2 RBM33 ANOS1 ARPC5 PJVK KLF5 SLMAP MON1B EEPD1 RAP1GAP PDE4DIP ABHD2 SIX4 ZNF786 ASIP PTK2 SLC4A10 EPS8 NBPF15 KCNQ1 NDNF HIP1R CAPN12 NUMB TIMELESS TLE3 CGREF1 SLC39A11 SRRD MYO5C RICTOR CUTC LATS1 CAV2 TM9SF3 PELI1 ZNF28 KLF7 EPB42 RBMS2 ELF1 ANKRD36C RMND5A LYST HERC3 RECQL4 STEAP1B TCAF2 SOX6 NCAPD2 GAK PSORS1C1 IGF2R BBLN SERF1A PTPRK CARS2 SLC39A8 LRPAP1 TASOR2 FAM107B CUX1 DPYD ANXA5 EFCAB6 MCTS1 C1S ARHGEF35 STEAP2 HAGHL ZNF155 NUCB2 RPAP1 TLK2 PYGL KIAA0753 CYTL1 RNF31 ESYT2 ASAH2 ANO10 RCBTB1 SLC68A1 ZNF407 PSTPIP2 TBCK BPTF LIMS3 RNF157 RBBP4 MPRIP PON2 CFB RECK AGR3 CAMK2D FGD6 RASEF TRPM3 ZMAT3 STX2 PHLDB2 MTMR1 SPEN ZNF326 SPECC1 NPIPA3 HS2ST1 ADGRD1 PPHLN1 TTLL12 SV2C ASIC2 TRIO SAMD4A POFUT4 GGCT RPS6KL1 NAALADL2 TNRC6B RALGAPA2 PHGDH ANKS1A DIS3 INAFM2 ZBED4 TIAM2 TAF8 CPEB4 EGFR MAN2B2 WDR25 FRK CRISPLD2 PRIM2 WWC1 SERF1B STIMATE-MUSTN1 MRPL14 GMEB2 ARHGEF7 AKAP19 ASCC3 BCL2L14 ATP1B1 GPRIN2 RPS8 DDX59 NAA30 NAGS SUCLA2 MFAP3 TMPRSS13 ZNF117 SAP30BP FBLIM1 ZNF708 MAP1LC3B2 HMBS GPR137B FBXW11 CANX ADCK5 CFHR1 CREBL2 ARRB1 CPNE4 SPRED1 ZNF43 SPON2 HNRNPA1L2 LZIC TALDO1 ZNF573 NBPF14 ZBTB42 GCLC KLHL24
Column: 41467_2019_11808_MOESM4_ESM.xlsx-Shared_SNPs-Unnamed_5
Caption: find any clear association between the driver oncogenes and cellular metabolic phenotypes in the 3**2**  Supplementary Data 2

Paper: PMC6710267
